Source: Rummagene, which extracts columns of genes from supplementary tables. Genes are given as human symbols even where the study used another organism, and not in the table's order.

Genes (132): ABCA1, ABCB1, ABCC2, ABCC8, ABCC9, ABCG1, ABL1, ACVRL1, ADH1B, ADH1C, ADORA1, ADORA2A, ADORA2B, ADORA3, ADRA1A, ADRA1B, ADRB2, AHR, AKT1, ALDH2, ALOX5, APOE, APOH, ASPA, ATP1A1, ATP1A3, BCL2, BRCA1, C3, CACNA1D, CALM1, CALM2, CASP1, CAT, CAV3, CD36, CETP, CHRM1, CHRM2, CHRM3, CHRM4, CHRNA2, CHRNA7, CHRNB2, CNR1, CNR2, CUBN, CYP17A1, CYP1A1, CYP2C9, CYP3A4, DNMT1, DRD1, DRD2, EDN1, ENPP1, ENPP3, ESR1, ESR2, F7, FCER1A, FCER1G, FN1, FOS, GAMT, GJA5, GPR55, HTR2A, HTR2C, IFNG, IGF1, IL1B, IL4, JUN, KCNA1, KCNA3, KCNA5, KCND2, KCND3, KCNH2, KCNQ1, LEP, MAOA, MAOB, MGMT, MPO, MTHFR, MTR, MTRR, MTTP, NFKBIA, NOS1, NOS2, NOS3, NPPA, NR1I2, NR3C1, NR3C2, PDE3A, PDE4B, PDE4D, PGR, PIK3CG, PON1, PPARD, PRKAA1, PRKACA, PTGS1, PTGS2, RHOA, RNASE1, RXRA, RYR3, SCN10A, SCN5A, SLC2A4, SLC6A2, SLC6A3, SLC6A4, SOAT1, TERT, TGFB1, THBS1, TNF, TPO, TRDMT1, TUBB, TXNRD1, TYRP1, VKORC1, XDH, ZPR1
Column: 12906_2020_2905_MOESM1_ESM.docx-0-Gene_name
Caption: Drugbank, DisGeNET and OMIM Database, a total of 376 targets related to SMI (Figure **S1**)  Additional file 1. Supplementary data

Genes (14): AGT, APP, HIF1A, IGF1, IL1A, IL1B, IL6, LEP, MAPK8, RELA, RXRA, SP1, TGFB1, TNF
Column: 12906_2020_2905_MOESM1_ESM.docx-2-Upstream_Regulator
Caption: Drugbank, DisGeNET and OMIM Database, a total of 376 targets related to SMI (Figure **S1**)  Additional file 1. Supplementary data

Paper: PMC7158159
